Source: Rummagene, which extracts columns of genes from supplementary tables. Genes are given as human symbols even where the study used another organism, and not in the table's order.

Genes (15): LYPD2, HKDC1, TMEM272, RTL10, GPR157, S100B, PSMG4, MAP3K8, GALNTL6, RHPN1, C17orf107, USP17L7, PRSS21, CD300LD, ATP5PF
Column: jpm-11-01329.nxml--Symbol
Caption: The results of the comparison between those groups are shown in **Table 2**  Differentially expressed mRNAs in PBMCs from Good responders and Poor respondersU1LINC00494RHPN1RTL10RPL10P9S100BLINC02848CD300LDGALNTL6TRAV12-2C17orf107RPL31P19ATP5PFMAP3K8TRAJ9LINC02295USP17L7LYPD2GPR157MIR760KLHDC7B-DTHKDC1PRSS21SLC2A3P4TMEM272PSMG4DAPK1-IT1

Paper: PMC8706948
